Source: Rummagene, which extracts columns of genes from supplementary tables. Genes are given as human symbols even where the study used another organism, and not in the table's order.

Genes (2333): ABAT, ABCA12, ABCA7, ABCD1, ABCD2, ABCD4, ABI2, ABL1, ABL2, ABRA, ACACB, ACADL, ACAN, ACAT1, ACD, ACE, ACER2, ACHE, ACKR2, ACMSD, ACOD1, ACOT4, ACSBG1, ACSBG2, ACTN3, ACVR1C, ACVR2A, ADAM10, ADAM12, ADAM17, ADAM28, ADAM8, ADAMTS1, ADAMTS13, ADAMTS18, ADAMTS20, ADAMTS9, ADAR, ADAT2, ADCY1, ADCY2, ADCY5, ADCY6, ADCY7, ADCY8, ADCYAP1, ADCYAP1R1, ADD1, ADGRB1, ADGRE2, ADGRF5, ADGRV1, ADH6, ADIPOQ, ADM, ADNP, ADORA2A, ADORA2B, ADPGK, ADRA1A, ADRA2A, ADRA2C, ADRB2, ADRB3, ADRM1, ADSL, ADSS2, AFG1L, AFG3L2, AFMID, AGBL4, AGER, AGL, AGO1, AGO2, AGPAT2, AGT, AGTR1, AGTR2, AHCYL1, AICDA, AIM2, AK3, AKAP13, AKAP6, AKAP9, AKR1A1, AKR1C1, AKR1D1, AKT1, AKT2, ALDH1A1, ALDH1A3, ALDH2, ALDH3A1, ALDOB, ALDOC, ALG10B, ALG12, ALOX12, ALYREF, AMER1, AMPD3, ANAPC5, ANGPT1, ANGPTL3, ANGPTL4, ANK2, ANK3, ANKRD28, ANLN, ANO6, ANXA1, ANXA13, AOPEP, AP1AR, AP1G1, AP1S3, AP2B1, AP3M2, APC, APC2, APH1A, APOA1, APOA4, APOA5, APOB, APOBEC1, APOBEC3A, APOBEC3B, APOBEC3D, APOBEC3F, APOBEC3G, APOBEC3H, APOD, APOE, APOH, APOLD1, APOM, APPL1, AQP1, AQP10, AQP11, ARF1, ARFGEF2, ARHGAP33, ARHGEF10L, ARHGEF15, ARHGEF2, ARID3A, ARID4A, ARIH2, ARPC1A, ARPC2, ARPC3, ARRB1, ARTN, ARX, ASCL1, ASCL4, ASIC1, ASPNAT, ASXL1, ATAD5, ATF2, ATF4, ATG14, ATG16L1, ATG4A, ATG7, ATM, ATOH1, ATOH8, ATP10B, ATP1A1, ATP1A2, ATP1A4, ATP1B1, ATP1B2, ATP1B3, ATP2B1, ATP2B4, ATP5F1D, ATP5MG, ATP5PD, ATP6V0B, ATP6V0C, ATP6V0D1, ATP6V0E2, ATP6V1E1, ATP7A, ATP7B, ATP8B3, ATXN1L, ATXN3L, AURKA, AURKB, AVIL, AVPR1A, AXIN2, AXL, AZIN2, B3GAT3, B3GNT2, B3GNT6, B3GNT8, B4GALT6, BACE1, BAD, BAHD1, BAIAP2, BAIAP2L1, BAMBI, BARD1, BARX1, BASP1, BAX, BBS4, BCAP31, BCL2, BCL2L13, BDKRB2, BECN1, BFAR, BGN, BHLHA15, BID, BIN1, BIRC3, BIRC7, BLM, BLOC1S6, BMAL1, BMP10, BMP2, BMP3, BMP4, BMP5, BMP7, BMPR1A, BMPR2, BMX, BPGM, BPNT2, BRAF, BRD7, BRD8, BRMS1, BST2, BTG3, BTK, BTN3A3, BUB1, BUD23, C10orf90, C14orf39, C1QA, C1QBP, C1QC, C1QTNF1, C1QTNF12, C2CD4B, C3, C3AR1, C5AR1, C6orf89, CABIN1, CACNA1C, CACNA1D, CACNA1H, CACNA2D1, CACNB2, CACNB3, CACNG2, CACNG3, CACNG4, CACNG5, CALCA, CALCOCO2, CALHM1, CALM1, CALM2, CALM3, CALR, CAMK2D, CAMK2N1, CAMSAP1, CARD16, CARMIL1, CARTPT, CASP14, CATSPER2, CAV1, CAVIN3, CBFB, CBLN1, CCDC14, CCDC62, CCDC80, CCDC88A, CCDC88C, CCK, CCL19, CCL2, CCL20, CCL21, CCL26, CCL28, CCL3, CCL5, CCM2L, CCN1, CCN2, CCNK, CCNO, CCR1, CCR2, CCR5, CCR6, CCR7, CCR9, CCT4, CCT6A, CD109, CD160, CD180, CD1E, CD2, CD200R1, CD226, CD244, CD248, CD28, CD300A, CD34, CD36, CD3E, CD4, CD40, CD44, CD99L2, CDC23, CDC42EP2, CDC42EP5, CDC73, CDCA5, CDH12, CDH13, CDK1, CDK13, CDK19, CDK4, CDK5, CDK5RAP2, CDK6, CDK7, CDKN1A, CDKN1B, CDKN1C, CDKN2A, CDKN2B, CDKN2C, CDON, CDX2, CEACAM1, CEBPA, CEBPB, CELF4, CELSR2, CELSR3, CENPA, CENPC, CENPE, CENPK, CEP250, CEP350, CEP55, CEP72, CERS1, CERT1, CES1, CETN2, CETP, CFL1, CFTR, CHAC1, CHCHD3, CHD2, CHEK1, CHEK2, CHGA, CHI3L1, CHM, CHMP2A, CHMP4B, CHMP4C, CHMP6, CHODL, CHP1, CHRNA1, CHRNA5, CHRNA7, CHRNA9, CHRNB1, CHRNB2, CHST3, CHUK, CIB1, CIB2, CILP, CIRBP, CISH, CIT, CKS2, CLASP1, CLASP2, CLCC1, CLCN2, CLDN19, CLDN4, CLEC10A, CLEC12B, CLEC16A, CLIC4, CLIP3, CLN3, CLN5, CLTB, CNEP1R1, CNIH2, CNKSR3, CNN2, CNOT1, CNOT11, CNOT12, CNOT7, CNR1, CNTF, CNTN2, CNTN4, COA8, COCH, COG4, COG7, COG8, COL16A1, COL1A1, COL1A2, COL21A1, COL4A1, COL5A2, COL7A1, COMMD1, COMP, COQ3, CORIN, CORO1A, CORO1C, CORO2B, COX5B, COX6C, COX7C, CPB2, CPEB3, CPLANE2, CPNE1, CPS1, CPSF6, CPT1A, CPT1C, CR1, CRABP2, CRCP, CREB1, CREBBP, CREBRF, CREM, CRH, CRHR1, CRIP1, CRK, CRKL, CRTC1, CRY1, CRY2, CRYAB, CRYGD, CRYZL2P-SEC16B, CSF1, CSF1R, CSF2, CSK, CSNK1A1, CSNK1D, CSNK1E, CSNK2A1, CSNK2A2, CSRNP1, CST11, CST9, CSTF3, CT45A2, CTBP1, CTDP1, CTHRC1, CTNNA2, CTNNB1, CTNS, CTR9, CTRC, CTSB, CTSG, CTSS, CUL4A, CUX1, CUX2, CX3CR1, CXADR, CXCL10, CXCL12, CXCL13, CXCL3, CXCL8, CXCL9, CXCR6, CYBA, CYBB, CYC1, CYFIP1, CYP11A1, CYP19A1, CYP1B1, CYP27B1, CYP2C18, CYP2D7, CYP2E1, CYP3A7, CYP4F11, CYP51A1, CYP7A1, CYREN, CYTH3, DAAM1, DAB1, DAB2IP, DACT2, DACT3, DAG1, DAGLB, DAPK2, DAPK3, DAXX, DBH, DBI, DBN1, DCANP1, DCP2, DDIT3, DDRGK1, DDT, DDX1, DDX17, DDX19B, DDX39B, DDX3X, DDX60, DEAF1, DEF8, DEFA1, DEFA6, DEGS2, DENND2A, DEPP1, DERA, DERL3, DEUP1, DFFB, DGKH, DGKK, DGKQ, DGUOK, DHFR, DHODH, DHX36, DHX9, DIAPH1, DIRAS3, DIS3L, DISC1, DIXDC1, DKC1, DKK1, DKKL1, DLC1, DLG1, DLG2, DLG4, DLL1, DLL4, DLX2, DLX3, DMAC2L, DMBT1, DMRTA2, DMTN, DNAAF1, DNAI1, DNAJA1, DNAJA2, DNAJB12, DNAJB13, DNAJB2, DNASE1L3, DNASE2B, DNM2, DNMT3A, DNTT, DOCK1, DOCK4, DOCK8, DPEP1, DR1, DRC1, DRD1, DRD2, DRD3, DRD4, DRD5, DSC1, DSC2, DSC3, DSE, DUSP1, DUSP10, DUSP12, DUSP14, DUSP16, DUSP18, DUSP19, DUSP22, DUSP9, DVL3, DYNC1I1, DYNC1LI1, DYNC2LI1, DZIP1, E2F1, E2F2, E2F7, EARS2, EBP, EDA, EDEM3, EDN2, EDN3, EEA1, EEF1A2, EEF2, EEF2K, EFNA3, EFNA4, EFNA5, EGF, EGFR, EGLN1, EGLN2, EGLN3, EHD1, EHD3, EHHADH, EIF2AK1, EIF2AK2, EIF2S1, EIF3F, EIF4EBP1, EIF4G1, EIF4G2, EIF5AL1, EME2, EML2, EMP2, EN1, ENDOG, ENO1, ENO3, ENSA, EP300, EPB41, EPB41L1, EPB41L3, EPHA2, EPHA7, EPHB2, EPHB3, EPO, EPRS1, EPS15, EPS8, EPS8L3, ERBB2, ERBB4, ERCC1, ERCC8, EREG, ERI1, ERLEC1, ERLIN2, ERO1B, ERP29, ERRFI1, ESCO1, ESPL1, ESRRA, ETAA1, ETFB, ETFDH, ETV5, EVI2B, EXOC4, EXOSC10, EXOSC4, EXOSC5, EXOSC6, EXOSC9, EXT1, EYA1, EYA2, EYA3, EYA4, EZH2, EZR, F11R, F2, F2R, F2RL1, F3, F8, FAAH2, FABP1, FABP5, FABP7, FAM107A, FAM170B, FANCA, FANCB, FANCI, FARP1, FASLG, FAT3, FAT4, FBL, FBN1, FBN2, FBP1, FBXL2, FBXL5, FBXO5, FBXO7, FBXW5, FBXW7, FBXW8, FCER1A, FCER2, FCGR2B, FCN2, FCRL3, FDPS, FDX1, FDXR, FEN1, FETUB, FEV, FFAR2, FGF10, FGF13, FGF2, FGF20, FGF21, FGF6, FGF8, FGFR1, FGFR2, FGFR3, FGFR4, FGG, FITM2, FKBP11, FKBP1A, FKBP1B, FLCN, FLNA, FLNB, FLOT1, FLT1, FLT3LG, FLT4, FLVCR1, FMN1, FNBP1L, FNTA, FOLR2, FOLR3, FOSB, FOSL1, FOXA1, FOXA2, FOXB1, FOXC1, FOXC2, FOXD1, FOXE3, FOXF1, FOXF2, FOXJ1, FOXN3, FOXN4, FOXO1, FOXO3, FOXP1, FOXP2, FOXP3, FRMD7, FRMPD2, FRS2, FRY, FSCN1, FSHB, FSTL3, FTH1, FTO, FTSJ1, FURIN, FXN, FXYD7, FZD1, FZD10, FZD5, FZD7, FZR1, G6PD, GAB1, GABPA, GABRA5, GABRR3, GAD2, GALNT5, GALNTL5, GAPDH, GAS6, GATA2, GATA3, GATA4, GATA5, GATA6, GATM, GBA1, GBP1, GBX1, GBX2, GCG, GCH1, GCK, GCLC, GCLM, GDF1, GDF10, GDF11, GDF2, GDF5, GDF7, GDF9, GDNF, GEM, GET3, GGA3, GGACT, GGNBP2, GH1, GHRH, GHRL, GHSR, GIGYF2, GJA1, GJA5, GJB5, GK2, GLI1, GLI3, GLIPR2, GLMN, GLP1R, GLP2R, GLS, GLUD1, GNA13, GNAI3, GNAS, GNRH1, GOT1, GPAT4, GPC1, GPC3, GPC4, GPER1, GPIHBP1, GPLD1, GPM6B, GPNMB, GPR15LG, GPR183, GPR20, GPR37, GPR65, GPRC5A, GPS2, GPSM2, GREM1, GRHL1, GRIA1, GRID1, GRIK3, GRK4, GRK7, GRM5, GRM6, GSC, GSK3A, GSTK1, GSTM2, GSTM5, GSTO2, GSTP1, GSX2, GTF2B, GTF2H1, GTF2H5, GTF2IRD2, GUCA1A, GUCA1B, GUCA1C, GUCA2B, GYS1, GZMB, H1-8, H2AX, H2BC12L, H3C2, H4C15, H4C8, HADH, HAMP, HAND2, HAS1, HAUS1, HAX1, HBD, HBQ1, HCAR2, HCLS1, HDAC1, HDAC4, HDDC2, HES1, HES3, HES5, HEXB, HEXIM1, HEY2, HEYL, HFE, HGF, HGS, HIBCH, HIF1A, HIF1AN, HILPDA, HIP1, HLA-B, HLA-DRB4, HLA-E, HLA-F, HLA-G, HLF, HMG20A, HMGA1, HMGA2, HMGB1, HMGB2, HMGB4, HMGCL, HMGCR, HMGCS2, HMOX2, HNMT, HNRNPA1, HNRNPA2B1, HNRNPC, HNRNPR, HNRNPU, HOXA1, HOXA2, HOXA3, HOXA5, HOXA9, HOXB13, HPN, HPX, HRAS, HRG, HRH1, HRH2, HSD17B4, HSD3B1, HSF1, HSP90AB1, HSPA1A, HSPA1B, HSPA5, HSPA9, HSPB1, HSPBP1, HSPD1, HSPH1, HTN1, HTR1B, HTR1D, HTR2A, HTR2B, HTR2C, HTRA2, HTT, HUS1B, HYOU1, IAPP, ID1, ID2, ID4, IDE, IDH1, IDO1, IFI16, IFNA16, IFNE, IFNG, IFNL1, IFT122, IGF1, IGF2BP2, IGFBP1, IGFBP3, IGFBP5, IHH, IL10, IL12A, IL12RB1, IL13, IL13RA2, IL17RC, IL18, IL1B, IL1R1, IL1RAPL1, IL20RB, IL21, IL23A, IL23R, IL24, IL27, IL27RA, IL34, IL36A, IL36B, IL4, IL4R, IL6, ILK, IMPACT, INHBA, INHBB, INPP4A, INPP5D, INPP5K, INPPL1, INS, INSIG1, INSL3, INSR, INTS7, IQCF1, IQGAP1, IQGAP2, IRAK2, IRF4, IRF7, IRS1, IRX5, ISL1, ISLR2, IST1, ISYNA1, ITGA2B, ITGA4, ITGA7, ITGAM, ITGAV, ITGB1, ITGB3, ITGB7, ITGB8, ITPKA, ITPR2, JAG1, JAK3, JARID2, JMJD4, JMJD6, JMY, KANK1, KASH5, KAT5, KAT7, KCNA5, KCNB1, KCNE4, KCNE5, KCNIP2, KCNJ5, KCNJ6, KCNK1, KCNMB2, KCNMB4, KCNQ1, KCTD13, KDM1A, KDM2B, KDM3A, KDM4A, KDM4C, KDM6B, KDM8, KDR, KHDRBS3, KIAA0319, KIF13A, KIF14, KIF2C, KIF5A, KIF5B, KIR2DL4, KLF1, KLF2, KLHDC3, KLHL40, KLK3, KLK5, KLRC4-KLRK1, KLRK1, KMT2A, KMT2E, KNDC1, KRAS, KRT1, KRT71, LAG3, LAMA5, LAMB2, LAMB3, LAMP1, LAMP2, LBP, LCE1F, LCN2, LDB2, LDLR, LEP, LFNG, LGALS3, LGALS3BP, LGALS9, LGI4, LGMN, LGR4, LHB, LHCGR, LHFPL2, LHX1, LIAS, LIF, LIG4, LILRA2, LILRA5, LILRB1, LILRB2, LILRB4, LILRB5, LIMS1, LMAN2, LMO1, LOXL3, LPA, LPAR1, LPAR6, LRG1, LRIG1, LRP1, LRP2, LRP5, LRPAP1, LRRC8E, LRRK2, LRRTM2, LSM5, LTF, LUM, LYG2, LYN, MAD2L2, MAG, MAGEA2B, MAGED1, MAGEL2, MAJIN, MALSU1, MALT1, MAP1A, MAP2K4, MAP2K7, MAP3K1, MAP3K11, MAP3K12, MAP3K4, MAP3K5, MAP6D1, MAPK1, MAPK11, MAPK14, MAPK3, MAPK7, MAPK8IP3, MAPK9, MAPRE1, MAPRE2, MAPT, MARK2, MAST2, MB, MBD3, MC1R, MCL1, MCM8, MCOLN1, MDFI, MDFIC, MDM2, MECP2, MED1, MEF2A, MEF2C, MEGF8, MEIOC, MELTF, MEOX2, MERTK, MET, MFHAS1, MGAM, MGAT1, MGAT4A, MGLL, MGRN1, MGST2, MICB, MID1, MID2, MIF, MLH1, MLXIPL, MLYCD, MME, MMP13, MMP14, MMP20, MMS19, MNAT1, MORC3, MPC2, MPHOSPH8, MPO, MPST, MRAP2, MREG, MRM1, MRPL10, MRPL2, MRPL22, MRPL54, MRPS26, MSH2, MSH3, MSH4, MSH6, MSL1, MSTN, MSX1, MSX2, MT-ATP8, MT1A, MT1G, MT3, MTAP, MTM1, MTMR12, MTNR1B, MTOR, MTPAP, MUC1, MX1, MYB, MYBBP1A, MYBPC1, MYBPC3, MYC, MYCBP2, MYF5, MYH10, MYH4, MYL2, MYLK3, MYMK, MYO1E, MYO5A, MYOCD, MYOD1, MYOF, MYOG, NAA10, NADK2, NAE1, NAGLU, NAMPT, NAT10, NAXE, NBN, NBR1, NCF4, NCKAP1, NCOA2, NCOA3, NCOA7, NCOR1, NCR3, NCS1, NCSTN, NDC1, NDEL1, NDFIP1, NDNF, NDRG1, NDST2, NDUFA13, NDUFA2, NDUFB2, NECAB2, NEDD4L, NEFH, NEIL2, NEK6, NES, NEURL1, NEUROD1, NEUROD2, NEUROG1, NEUROG3, NF1, NF2, NFATC2, NFE2L1, NFIB, NFKB1, NFKBIA, NFKBIL1, NFKBIZ, NGF, NIPBL, NKAIN4, NKX2-2, NKX2-5, NKX2-6, NKX3-1, NKX6-1, NLGN1, NLGN3, NLGN4X, NLRP3, NME1, NME4, NME5, NME7, NMNAT1, NMS, NMU, NNT, NOCT, NOD1, NOD2, NODAL, NOG, NOL10, NOP53, NOS1, NOS1AP, NOS2, NOTCH1, NOX4, NPC1, NPHP3, NPHP4, NPHS1, NPM2, NPNT, NPPA, NPR3, NPRL2, NR1H2, NR2E1, NR4A2, NR5A1, NR5A2, NRG1, NRG3, NRG4, NRK, NRP1, NRP2, NRTN, NRXN1, NSG1, NSMCE2, NSMF, NT5C, NT5E, NTN4, NTNG2, NTRK1, NTRK3, NTSR1, NUBP1, NUDT21, NUDT9, NUMBL, NUP205, NUP43, NUP62, NUP85, NUS1, NUSAP1, NVL, OCSTAMP, OGDH, OGDHL, OLFM1, OLFM3, OPA1, OPCML, OPHN1, OPRL1, OPRM1, OPTN, OR10P1, OR2A4, OR2AP1, OR51A7, OR56A5, ORAI1, ORM1, OS9, OSBPL8, OSTN, OTOL1, OTOP1, OTUB2, OTX2, OVOL2, OXSR1, P2RX4, P2RX7, P2RY13, P2RY4, P4HB, PADI2, PADI4, PAFAH1B1, PAK1, PAK3, PAK4, PAM16, PAQR3, PARD3, PARD6A, PARK7, PARN, PARP1, PARP10, PARPBP, PAWR, PAX2, PAX5, PAX6, PAX8, PAX9, PBX2, PCARE, PCDHGA3, PCDHGC3, PCGF3, PCK1, PCP2, PCSK4, PCSK9, PDCD10, PDCD2, PDE12, PDE6B, PDE6C, PDE8A, PDE9A, PDGFB, PDGFC, PDGFRA, PDHA1, PDIA3, PDIA5, PDK3, PDP2, PDPK1, PDPN, PDS5B, PDX1, PDZD11, PEG10, PEMT, PEX2, PEX6, PF4, PFKM, PFN1, PGLYRP3, PGLYRP4, PGM1, PGM2L1, PGR, PHF23, PHKG1, PHKG2, PIAS3, PICALM, PICK1, PIGN, PIGQ, PIGW, PIGX, PIH1D1, PIH1D2, PIK3C2A, PIK3CD, PIK3CG, PIK3R1, PIK3R2, PIK3R4, PIK3R6, PIKFYVE, PIM2, PINK1, PIP4K2B, PITRM1, PIWIL2, PKD1, PKP2, PLA2G10, PLA2G1B, PLA2G2A, PLA2G2D, PLA2G2E, PLA2G3, PLA2G4C, PLA2G4D, PLA2G5, PLAA, PLAUR, PLCD1, PLCD3, PLCE1, PLCG2, PLCH1, PLD6, PLIN5, PLK2, PLK3, PLK4, PLK5, PLOD3, PLPP2, PLSCR1, PLXNC1, PM20D1, PMAIP1, PML, PMM2, PNPLA5, PNPT1, PODXL, POFUT1, POLB, POLD1, POLD4, POLE, POLE4, POLI, POLM, POLR1B, POLR2C, POLR2D, POLR2F, POLR2L, POLR3K, POMZP3, POP1, POPDC1, POR, POSTN, POT1, POU1F1, POU2F3, PPARG, PPARGC1A, PPARGC1B, PPEF2, PPFIA1, PPIC, PPIE, PPP1CA, PPP1R13L, PPP1R37, PPP1R9A, PPP2R1A, PPP3CA, PPP3CB, PPP3CC, PPP4R2, PPT1, PRDM1, PRDM14, PRDX3, PREB, PRG3, PRICKLE1, PRIM1, PRKAA1, PRKACB, PRKACG, PRKAG2, PRKAR1A, PRKCA, PRKCD, PRKCG, PRKCI, PRKCZ, PRKD2, PRKG1, PRKN, PRLH, PRMT1, PRMT3, PRMT5, PRMT9, PRNP, PROC, PRODH2, PROP1, PROX1, PRPS2, PRR4, PRRT2, PRSS37, PRTN3, PRXL2B, PSAP, PSEN1, PSMA3, PSMA5, PSMB1, PSMC6, PSMD14, PSME3, PSRC1, PTAFR, PTCH2, PTEN, PTGDR, PTGDS, PTGER2, PTGIS, PTH, PTK2, PTK2B, PTPA, PTPN1, PTPN11, PTPN18, PTPN2, PTPN6, PTPRC, PTPRD, PTTG1IP, PUS7, PVR, PVRIG, PYCARD, PYCR2, PYGO1, RAB11B, RAB11FIP2, RAB11FIP5, RAB15, RAB21, RAB23, RAB3C, RAB3GAP2, RAB41, RAB5A, RAC2, RAC3, RACK1, RAD51, RAF1, RAG1, RAMP2, RAMP3, RAPGEF1, RAPGEF3, RARA, RARB, RARRES2, RASGRF1, RASGRP1, RASSF2, RBFOX2, RBFOX3, RBM23, RBMX, RBMY1F, RBPJ, RBX1, RC3H1, RCC2, RDH10, RDH13, RDX, RECK, RECQL4, REG3G, RELB, RELN, REP15, RER1, RERE, REST, REXO4, RFC1, RFC4, RFFL, RGCC, RGS10, RGS14, RGS2, RGS4, RHEB, RHOA, RHOC, RHOH, RHOQ, RHOU, RIC3, RIF1, RIMS1, RIMS4, RIPOR2, RMI2, RNASEH2B, RNF125, RNF139, RNF168, RNF175, RNF185, RNF207, RNF216, RNF217, RNF34, RNF41, RNLS, ROBO1, ROBO2, ROCK1, ROCK2, ROR2, RORB, RORC, RPA1, RPE65, RPGRIP1L, RPIA, RPL24, RPL29, RPL7L1, RPL9, RPRD2, RPS16, RPS26, RRAGB, RRAGC, RREB1, RRH, RRM1, RSAD2, RSF1, RTEL1, RTKN2, RTP2, RUFY3, RUNDC3A, RUNX1, RUNX2, RXYLT1, RYK, S100A1, S100A10, S100A11, S100A8, S1PR1, SAFB2, SAMD8, SAMHD1, SARM1, SARS2, SART3, SAT2, SAXO1, SBDS, SCARB1, SCD, SCGB2A2, SCGB3A1, SCGN, SCN10A, SCN11A, SCN1B, SCN5A, SCRIB, SCT, SDK1, SDS, SDSL, SEC16A, SEC23B, SEC31A, SEC61B, SEC63, SEH1L, SEL1L, SELENOK, SEMA4B, SEMA4D, SEMA4F, SEMA5A, SEMA6A, SEMA6B, SEMA6C, SEMA7A, SERP1, SERPINA12, SERPINB2, SERPINB5, SERPINE1, SERPINE2, SESN3, SETD2, SETDB1, SETMAR, SETX, SFN, SFRP1, SFRP2, SFXN3, SGIP1, SH3GLB1, SH3RF2, SH3TC2, SHANK2, SHANK3, SHC1, SHH, SHISA8, SHOX2, SIGLEC15, SIGMAR1, SIK1, SIK2, SIRPB1, SIRT1, SIRT2, SIRT4, SKA1, SKI, SLAMF8, SLC11A1, SLC12A6, SLC12A7, SLC12A8, SLC13A4, SLC17A2, SLC17A7, SLC18A2, SLC1A1, SLC1A3, SLC22A3, SLC25A10, SLC25A17, SLC25A25, SLC25A29, SLC26A6, SLC27A2, SLC27A5, SLC2A13, SLC34A2, SLC38A2, SLC38A3, SLC38A7, SLC39A14, SLC39A5, SLC39A6, SLC4A3, SLC51B, SLC52A2, SLC5A1, SLC5A12, SLC6A1, SLC6A17, SLC6A4, SLC7A11, SLC7A8, SLC7A9, SLC8A1, SLC8A3, SLC9A6, SLC9A8, SLFN11, SLFN13, SLIT2, SLURP1, SLX4, SMAD2, SMAD3, SMAD4, SMAD5, SMAD7, SMARCB1, SMC3, SMC5, SMCHD1, SMG5, SMO, SMPD3, SMUG1, SMURF1, SMYD4, SNAI1, SNAI2, SNAP47, SNAPIN, SNCA, SNCAIP, SNRPF, SNW1, SNX10, SNX9, SOCS3, SOCS4, SOD1, SORBS1, SORBS3, SORL1, SOS1, SOX15, SOX4, SOX5, SOX9, SPACA3, SPAG1, SPAST, SPI1, SPIDR, SPINK2, SPINK5, SPINT3, SPON2, SPOUT1, SPPL3, SPRED2, SPRY1, SPRY2, SPTBN4, SPTBN5, SPTLC1, SPTSSA, SRC, SRCAP, SRD5A1, SREBF1, SRF, SRI, SRPK1, SRRM1, SRSF1, SRSF9, SSB, ST6GALNAC3, STAG1, STAG2, STAT1, STAT3, STAT5B, STAT6, STC2, STEAP3, STIMATE, STK11, STK25, STK39, STK40, STMN2, STOM, STOX1, STPG4, STRN3, STS, STUB1, STX4, STXBP1, STXBP4, STXBP6, STYXL1, SUCO, SULF1, SULT1C4, SULT2B1, SUMF2, SUMO1, SUPT6H, SURF1, SWSAP1, SYCP3, SYK, SYNCRIP, SYNE1, SYNJ2BP, SYT13, SYT17, SYT4, SYT9, SYTL2, SZT2, TAB3, TAC1, TACC2, TACC3, TACR2, TACR3, TACSTD2, TAF1, TAF1B, TAF1C, TAF1L, TAFA3, TAOK3, TARDBP, TAS2R3, TASOR, TBX1, TBX2, TBX3, TBX5, TCAF1, TCF23, TCFL5, TCIRG1, TDRD9, TEC, TENM1, TENM3, TENM4, TERF1, TET2, TET3, TFAP2A, TFAP2B, TGFA, TGFB1, TGFB2, TGFB3, TGFBR2, TGFBR3, THBS1, THEM4, THRA, THRB, THSD4, THUMPD3, TICAM1, TIFAB, TIMM17A, TIMM17B, TIMM9, TIRAP, TK1, TLR1, TLR3, TLR4, TLR6, TLR7, TLR9, TMED10, TMED2, TMEM108, TMEM129, TMEM163, TMEM198, TMEM38A, TMEM64, TMOD3, TMSB15B, TMSB4X, TNC, TNF, TNFAIP3, TNFRSF11B, TNFRSF13B, TNFRSF13C, TNFRSF1B, TNFSF11, TNFSF14, TNFSF4, TNFSF9, TNIP1, TNIP3, TNK2, TNKS2, TNN, TNNI3, TOB1, TOB2, TOM1L1, TOPORS, TOR2A, TP53BP1, TP63, TP73, TPH1, TPM1, TPPP, TPT1, TPX2, TRA2A, TRADD, TRAF6, TRDN, TREM2, TREX1, TRH, TRIAP1, TRIB1, TRIM15, TRIM27, TRIM28, TRIM39, TRIM5, TRIM54, TRIM8, TRIOBP, TRIP11, TRIP13, TRMT5, TRPM4, TRPV1, TRPV4, TRUB1, TRUB2, TSFM, TSKU, TSLP, TSNARE1, TSPAN5, TSPOAP1, TUBA1B, TUBB4A, TUBB4B, TUBGCP3, TUBGCP6, TUG1, TULP1, TWF2, TWIST1, TYMP, TYMS, TYRP1, TYSND1, U2AF1L4, UBA52, UBAP1, UBB, UBE2L3, UBE2O, UBE2R2, UBE4B, UBL4B, UBR5, UBXN2B, UCN, UHMK1, UHRF1, UNC119, UNC13A, UNC13B, UNC5B, UNC5D, UNCX, UNK, UQCRQ, UROS, USF1, USP2, USP28, USP30, USP47, USP50, USP7, USPL1, UTP14A, UTP6, UVRAG, VAMP7, VANGL2, VASH1, VAV3, VCP, VDAC1, VDR, VEGFA, VEGFD, VILL, VIM, VIT, VPS13D, VPS26A, VPS33A, VPS37B, VPS50, VSIG4, VSIR, VSTM2A, VSTM5, VTI1A, WASF2, WASF3, WASHC2C, WDR19, WDR4, WDR81, WFIKKN1, WFIKKN2, WFS1, WNK3, WNT2, WNT2B, WNT3, WNT3A, WNT4, WNT5A, WNT7A, WRAP73, WRN, WRNIP1, WT1, WWTR1, XBP1, XCL1, XCR1, XDH, XIRP1, XPOT, XPR1, XRCC1, XRCC3, XRCC4, XYLT2, YAF2, YAP1, YBX2, YWHAB, YWHAE, YWHAH, ZAP70, ZBTB7B, ZC3H12A, ZC3H8, ZDHHC6, ZDHHC9, ZEB2, ZFP36, ZFYVE26, ZHX2, ZKSCAN3, ZMPSTE24, ZMYND8, ZNF326, ZNF365, ZNF451, ZNF683, ZNF703, ZNF93, ZNHIT1, ZP4, ZPR1, ZW10
Column: bt-30-1-98-supple2.xlsx-GO_BP-POLR2I

Paper: PMC8724844 (part 13 of 138)
